Paper: PMC8926403 (part 2 of 4)
Source: Rummagene, which extracts columns of genes from supplementary tables. Genes are given as human symbols even where the study used another organism, and not in the table's order.

Column: elife-74338-fig6-data2.xlsx-NSC_Full_Enrichr_Output-Unnamed_61
Genes (36): HLA-DMB, ITGB2, CYGB, COL5A3, STAT5A, PTPRN, HES4, ITGA10, COL3A1, TMEM132E, P4HA3, SLC1A4, RRAD, TUB, LAMB3, SEZ6, UAP1L1, ADAM23, COL18A1, MELTF, OSGIN1, NTRK3, TCF7, CGREF1, RASD1, SLC22A4, MKNK2, HMOX1, PLEKHG4B, CACNA1G, MPP3, TNFAIP2, ULBP1, GGT5, HRH2, CACNA1H

Column: elife-74338-fig6-data2.xlsx-NSC_Full_Enrichr_Output-Unnamed_62
Genes (38): LRRC15, TCIRG1, AK4, TMEM132E, PCDH15, MKNK2, CACNA1G, CYGB, AMDHD2, COL5A3, EGR2, ADA, TNFAIP2, PDLIM2, STAT5A, HAS3, LAMB3, SUSD2, GDF15, HES2, LUM, NRIP1, ITGA10, LIF, LDB3, JAG2, CDKN2B, GGT5, GOLGA7B, PCDH19, ITGB2, LTBP2, TPPP, STAMBPL1, ITGA11, FGFR4, GABBR2, COL5A1

Column: elife-74338-fig6-data2.xlsx-NSC_Full_Enrichr_Output-Unnamed_63
Genes (36): STC2, TMEM132E, GPR157, AGPAT2, TNFAIP2, NHSL3, CHST15, COL5A3, KCNN3, MFAP2, TSPAN9, CACNA1G, STAT5A, CSPG4, HLA-DRB5, SERINC5, TCIRG1, CRLF1, MOCOS, HAS2, FZD8, CDSN, B4GALNT3, ITGA11, AMDHD2, AFAP1L2, NTRK3, MGST1, MTFP1, IL34, EGR2, SEZ6L2, FN1, ARHGAP6, SHD, HAS3

Column: elife-74338-fig6-data2.xlsx-NSC_Full_Enrichr_Output-Unnamed_64
Genes (33): AFAP1L2, CCL2, PRODH, DRD2, TSPAN9, HEY1, SOD3, CACNA1H, GARIN1A, AHNAK2, GOLGA7B, HAS3, EGR2, MOCOS, TNFSF18, RDH10, KCNE4, RYR3, FZD4, CDSN, PYGB, SUSD2, PDE2A, HMOX1, ADAMTSL5, TCIRG1, COLQ, PNPLA7, IL34, NID2, PDGFA, COL9A3, MFAP2

Column: elife-74338-fig6-data2.xlsx-NSC_Full_Enrichr_Output-Unnamed_65
Genes (33): CADPS, EPS8L2, GDF15, RDH10, COL1A1, AMDHD2, STC2, TSPAN9, DCDC2, HK2, RYR2, GGT5, ATP8B1, APCDD1L, GOLGA7B, PNPLA7, CACNA1G, PDE2A, GPR157, SPOCK1, FBN1, PSD4, DMD, FABP3, TPPP, HLA-DQA1, MOCOS, ADAMTSL5, LIF, AK4, COL9A3, MELTF, KCNIP3

Column: elife-74338-fig6-data2.xlsx-NSC_Full_Enrichr_Output-Unnamed_66
Genes (33): STRA6, AMDHD2, KCNN3, PDE2A, LAMB3, CSPG4, EPS8L2, SYT12, TMT1B, SLC38A5, HLA-DRB5, CA3, FBN1, PORCN, GPC1, MFAP5, SPRY4, SACK1G, IL34, NTRK3, COL18A1, MICAL2, RDH10, GOLGA7B, MOCOS, TPPP, PSD4, FZD8, ITPR3, PIP5KL1, IGFL3, AHNAK2, TCF7

Column: elife-74338-fig6-data2.xlsx-NSC_Full_Enrichr_Output-Unnamed_67
Genes (33): AMDHD2, APCDD1L, MYO1D, PIP5KL1, UAP1L1, FBN1, ARHGAP29, KCNIP3, BMP8A, STAT5A, TMEM132D, PRX, PCDH15, NPTX1, RASSF10, TMEM154, TIMP4, GPC1, PDLIM2, PDE2A, SLC4A11, SLC1A4, APOE, BHLHE41, EPS8L2, KRT17, AHNAK2, OSGIN1, COL3A1, KCNJ2, IL34, TUB, NHSL3

Column: elife-74338-fig6-data2.xlsx-NSC_Full_Enrichr_Output-Unnamed_68
Genes (28): PRX, TPPP, AK4, PDE2A, GPC1, GPR158, STC2, JAG1, PDE4D, TFPI2, NR4A2, GDF15, BMP1, SLC38A5, DUSP15, GJB6, STRA6, TBC1D8B, CLTCL1, LIF, NPAS1, PLEKHN1, NTRK3, FN1, SLC4A11, BAIAP2, FABP3, FBXO32

Column: elife-74338-fig6-data2.xlsx-NSC_Full_Enrichr_Output-Unnamed_69
Genes (30): AHNAK2, MMP25, PLEKHN1, BAIAP2, CLTCL1, PLXNA3, NMNAT2, TCF12, GGT5, NR6A1, PMP22, FN1, SEZ6L2, MKNK2, NHSL3, NPTX1, ZNF385A, MX1, GDF6, CACNA1H, UAP1L1, COL5A1, BMP8A, GJB2, FOSL2, IL32, STRA6, PCDHGC5, DCDC2, SUSD2

Column: elife-74338-fig6-data2.xlsx-NSC_Full_Enrichr_Output-Unnamed_70
Genes (31): CHST15, MICAL2, OSGIN1, FZD8, GGT5, CGREF1, IL18, GNB3, CLTCL1, CILP2, HES4, CALB1, SLC4A11, SPRY4, AMDHD2, CACNA1G, KCNIP3, KRT17, TNFSF18, PLEKHG4, COL1A1, COLQ, GDF6, DRD2, P4HA2, VEGFA, UAP1L1, SNX22, CROCC, JAG2, ZNF385A

Column: elife-74338-fig6-data2.xlsx-NSC_Full_Enrichr_Output-Unnamed_71
Genes (30): LAMB3, COL5A3, MYEOV, ADAMTSL4, SEC14L2, SRP9, CD9, PLXDC1, SLC4A11, TPPP, SPSB1, L1CAM, NTRK3, TUB, STC2, OPCML, GDF6, FGFR4, EPS8L2, GABBR2, HLA-DRB5, TMEM154, CHST15, HAS3, HES2, ABTB1, PLEKHG4, COL5A1, AFAP1L2, NMNAT2

Column: elife-74338-fig6-data2.xlsx-NSC_Full_Enrichr_Output-Unnamed_72
Genes (30): PLXNA3, CYB561, ISG20, NR4A1, TMEM132E, PNPLA7, CYTH3, MMP10, ABTB1, FBXO32, ZFHX4, MYEOV, NPTX1, CRTAC1, VEGFA, TBX2, FABP3, JAG1, ITGA10, SOD2, IMPDH1, GJB6, TPPP, COL9A3, PRODH, NHSL3, EGR2, FZD4, PDE2A, CTDSPL

Column: elife-74338-fig6-data2.xlsx-NSC_Full_Enrichr_Output-Unnamed_73
Genes (31): CTDSPL, ENC1, SUSD2, NPTX1, PLXDC1, APOE, FZD4, TMEM132E, P4HA3, OSGIN1, CHST15, DRD2, NFKBIE, ACTA2, ADM2, COL5A3, BMP1, FABP3, ABTB1, RAB11FIP5, HES2, PNPLA7, NR6A1, FBXL8, NR4A1, FOXL1, TSPAN9, COLQ, PML, EVI2A, VCAM1

Column: elife-74338-fig6-data2.xlsx-NSC_Full_Enrichr_Output-Unnamed_74
Genes (28): TFPI2, ARSI, VEGFA, ITGA11, KRT17, SUSD2, FZD4, ADM2, HES2, RHOF, PI15, JAG2, BMP8A, DRD2, CROCC, TPPP3, HRH2, MLPH, TPCN1, GDNF, TMEFF1, FABP3, FOXL1, VCAM1, NEFM, RCAN3, CYB561, LIF

Column: elife-74338-fig6-data2.xlsx-NSC_Full_Enrichr_Output-Unnamed_75
Genes (29): COL9A3, FZD8, SYT12, OSGIN1, P4HA2, FABP5, FABP3, MFAP2, NFATC2, RHOF, SLC39A14, SLC26A6, PRODH, ATP8B1, HES2, COL1A1, AHNAK2, PLEKHN1, PMP22, PDE2A, ACTA1, NPTX1, GGT5, STAT5A, VEGFA, GPR157, IGFL4, TMEM119, AMDHD2

Column: elife-74338-fig6-data2.xlsx-NSC_Full_Enrichr_Output-Unnamed_76
Genes (33): PPM1B, NMB, IMPDH1, PLXNB2, SLC4A11, KRT16, FZD8, GGT5, COL9A3, DRD2, SCD, HAS3, PCK2, GNB3, CD70, PNPLA3, PPFIBP1, ITGA10, MMP11, OPCML, TMEM119, SLC39A14, NSG1, LIF, NR4A2, CYB561, ADAMTS9, FGFR4, FBN1, GPR157, PDE2A, VGF, GDNF

Column: elife-74338-fig6-data2.xlsx-NSC_Full_Enrichr_Output-Unnamed_77
Genes (28): ADORA2B, L1CAM, GJB6, SLC38A5, ZNF385A, PLXNB2, JAG2, FBN1, SLC26A6, FABP3, SNX22, VGF, FBXO32, ABTB1, TMEM132E, RCN2, TNFSF18, CYB561, P4HA2, NFATC2, CRLF1, HES4, PCDHGC5, PMP22, SPRY4, CD9, PNPLA7, COL5A3

Column: elife-74338-fig6-data2.xlsx-NSC_Full_Enrichr_Output-Unnamed_78
Genes (27): OPCML, DCDC2, KCNJ2, KIAA1755, GNB3, LIF, CDSN, IMPDH1, KRT16, KCNIP3, FN1, PNPLA7, GDF6, TMEM150A, PYGB, IRF5, ADORA2B, TMEM132D, PMP22, CCDC3, STAT5A, FGFR4, PITPNM3, FZD4, CRLF1, BAIAP2, COL9A3

Column: elife-74338-fig6-data2.xlsx-NSC_Full_Enrichr_Output-Unnamed_79
Genes (27): FBXL8, TBX2, TMEM132E, RHOU, NFATC2, CDH15, NTRK3, PNPLA7, SLC26A6, GJB6, ADA, MFAP5, COL18A1, RHBDF2, FZD4, IGFL4, LAMB3, CYB561, PLCD4, CD9, IRF5, SUSD2, ZNF575, SOD2, GDF6, HES4, MICAL2

Column: elife-74338-fig6-data2.xlsx-NSC_Full_Enrichr_Output-Unnamed_80
Genes (26): COL1A1, PAPPA2, GJB2, COL9A3, DOCK5, FOSL2, PI15, NRG1, CYB561, FZD4, OPCML, PNPLA3, L1CAM, APCDD1L, FABP3, MOCOS, TLCD1, SLC35E4, HCN2, CRLF1, BMP8B, GAS6, VEGFA, NTRK3, COL24A1, ATP2B1

Column: elife-74338-fig6-data2.xlsx-NSC_Full_Enrichr_Output-Unnamed_81
Genes (24): FZD8, GRAMD1C, HCN2, MEGF6, SPAG1, OPRD1, PPFIBP1, CGREF1, TBX2, PDE2A, SLC26A6, TF, ABTB1, SUSD2, MOCOS, AHNAK2, KRT18, SLC4A11, CALHM5, SLC39A14, CDKN1A, CD9, CDH15, MYO1D

Column: elife-74338-fig6-data2.xlsx-NSC_Full_Enrichr_Output-Unnamed_82
Genes (23): SYT12, TMEM119, COL6A2, FABP5, PDE2A, ABTB1, HCN2, NLGN1, AGPAT2, DCBLD2, TMEM132E, ITGB2, MEGF6, SPRY4, SLC4A11, ISG20, BAIAP2, SLC26A6, AHNAK2, GAS6, KRT17, BMP1, FZD8

Column: elife-74338-fig6-data2.xlsx-NSC_Full_Enrichr_Output-Unnamed_83
Genes (20): ITGA11, KRT16, IL34, TNFSF9, SOD2, C1R, PDE2A, GJB6, SPRY4, TNFAIP2, COL5A1, NR4A1, ITGA7, FZD8, MEGF6, GJB2, SLC4A11, DRAM1, AGPAT2, FOSL2

Column: elife-74338-fig6-data2.xlsx-NSC_Full_Enrichr_Output-Unnamed_84
Genes (21): IMPDH1, AGPAT2, NR4A2, DRAM1, RCAN3, SPRY4, SLC4A11, MOCOS, SOD3, SYNPO2, ARHGEF4, PLXDC1, FABP3, PLXNB2, FOSL2, SPSB1, TNFAIP3, HCN2, FGFR4, P4HA3, PDLIM2

Column: elife-74338-fig6-data2.xlsx-NSC_Full_Enrichr_Output-Unnamed_85
Genes (20): DRAM1, CYB561, SLC26A6, SPRY4, PLXNB2, CCDC40, EVI2A, KIAA1755, NR4A2, USP18, GPC1, ABTB1, P4HA3, MLXIPL, CD9, BMP1, SLC4A11, PDLIM2, TCIRG1, BAIAP2

Column: elife-74338-fig6-data2.xlsx-NSC_Full_Enrichr_Output-Unnamed_86
Genes (19): SPSB1, FOSL2, ABTB1, CROCC, GPC1, NR4A1, BAIAP2, HYAL1, PLEKHG4B, MATN2, GDNF, NCALD, DCDC2, TBX2, FGFR4, CSPG4, PDLIM2, P4HA2, PRR5

Column: elife-74338-fig6-data2.xlsx-NSC_Full_Enrichr_Output-Unnamed_87
Genes (18): MLXIPL, TEK, FOSL2, SNAI2, AHNAK, IMPDH1, GPC1, CRTAC1, TBX2, TF, GJB6, FAM117A, SLC4A11, PYGB, ITGA11, MKNK2, EPS8L2, ABTB1

Column: elife-74338-fig6-data2.xlsx-NSC_Full_Enrichr_Output-Unnamed_88
Genes (19): HES2, CNOT12, FBXL8, COL18A1, HAS3, GJB6, COL9A3, ABTB1, HLA-DRB1, MICAL2, BMP1, CACNG7, FGFR4, PDLIM2, PLXNB2, SPSB1, PLEKHG4B, TNFSF9, TBX2

Column: elife-74338-fig6-data2.xlsx-NSC_Full_Enrichr_Output-Unnamed_89
Genes (18): NR4A1, CRLF1, HES4, STAMBPL1, EPS8L2, GDNF, PNPLA3, PRR5, PLXNB2, SPSB1, FLVCR2, ABLIM1, P4HA2, TMEM154, ABTB1, HLA-DRB1, FGFR4, CDKN1A

Column: elife-74338-fig6-data2.xlsx-NSC_Full_Enrichr_Output-Unnamed_90
Genes (17): SPSB1, DNAJB5, COL18A1, CYB561, ANKRD33B, IMPDH1, HGFAC, COL5A1, GPC1, CGREF1, SLC26A6, FABP3, HES2, TMEM119, HCN2, GNB3, P4HA2

Column: elife-74338-fig6-data2.xlsx-NSC_Full_Enrichr_Output-Unnamed_91
Genes (17): CD9, ANKRD33B, P4HA2, HCN2, CILP2, PNPLA7, ADA, ZNF385A, IMPDH1, HES4, TPPP3, COL9A3, NR6A1, OXCT1, ARPC1B, CSPG4, GJB6

Column: elife-74338-fig6-data2.xlsx-NSC_Full_Enrichr_Output-Unnamed_92
Genes (14): KCNIP3, IMPDH1, PLEKHG4, ITGB2, KRT17, FGFR4, CHN2, OPCML, ATP13A2, NR6A1, CGREF1, CRLF1, TNFSF9, COL9A3

Column: elife-74338-fig6-data2.xlsx-NSC_Full_Enrichr_Output-Unnamed_93
Genes (15): BHLHE41, PLXNB2, PNPLA7, CYB561, CRLF1, NTRK3, GDNF, CGREF1, LRRC32, ZNF506, TUB, IMPDH1, NFKBIE, HCN2, CBR1

Column: elife-74338-fig6-data2.xlsx-NSC_Full_Enrichr_Output-Unnamed_94
Genes (13): MMP25, KCNIP3, NTRK3, SUSD2, COL9A3, GJB6, HSF2, CRLF1, PNPLA7, KRT16, LYNX1, HCN2, TNFAIP3

Column: elife-74338-fig6-data2.xlsx-NSC_Full_Enrichr_Output-Unnamed_95
Genes (12): KCNIP3, ITGA3, GBP2, HSPB1, ULBP1, NMNAT2, NTRK3, MOCOS, ZNF575, FGFR4, AP1G2, COL5A3

Column: elife-74338-fig6-data2.xlsx-NSC_Full_Enrichr_Output-Unnamed_96
Genes (12): NTRK3, PLXNB2, ELFN1, AHNAK2, SNX22, CRLF1, TSC22D3, PIP5KL1, RUNX1T1, SUSD2, CYB561, COL18A1

Column: elife-74338-fig6-data2.xlsx-NSC_Full_Enrichr_Output-Unnamed_97
Genes (11): BGN, COL9A3, BAIAP2, BBC3, SPRY4, ANKRD33B, CASP4, SORT1, MOCOS, HCN2, SUSD2

Column: elife-74338-fig6-data2.xlsx-NSC_Full_Enrichr_Output-Unnamed_98
Genes (9): TPCN1, AGT, MX1, FLVCR2, SPEF1, BPGM, MOCOS, AHNAK2, HERPUD1

Column: elife-74338-fig6-data2.xlsx-NSC_Full_Enrichr_Output-Unnamed_99
Genes (9): VEGFA, SOD3, ARPC1B, SPRY4, AOX1, KBTBD11, ZNF385A, AHNAK2, FOXL1

Column: elife-74338-fig6-data2.xlsx-NSC_Full_Enrichr_Output-Unnamed_100
Genes (9): ITGB3, KRT17, MYO1D, NEFM, MX1, NELL2, LGI2, SLC39A14, PLEKHG4

Column: elife-74338-fig6-data2.xlsx-NSC_Full_Enrichr_Output-Unnamed_101
Genes (9): GREM1, HEYL, PMP22, CBR1, SPRY4, SOD3, MARCKS, BHLHE41, TRIM66

Column: elife-74338-fig6-data2.xlsx-NSC_Full_Enrichr_Output-Unnamed_102
Genes (9): MX1, PAX8, TCIRG1, ACTC1, WARS1, ZNF385A, KRT17, CYB561, SPSB1

Column: elife-74338-fig6-data2.xlsx-NSC_Full_Enrichr_Output-Unnamed_103
Genes (9): HLA-DPA1, PMP22, CRLF1, EVI2A, TLCD4, ITGA3, DUSP15, PLXDC1, VGF

Column: elife-74338-fig6-data2.xlsx-NSC_Full_Enrichr_Output-Unnamed_104
Genes (9): HTATIP2, SPHK1, BBC3, PXDN, KRT17, NR6A1, CYB561, HCN2, MGAT4A

Column: elife-74338-fig6-data2.xlsx-NSC_Full_Enrichr_Output-Unnamed_105
Genes (7): FABP5, IMPDH1, TLCD1, HEY1, SLC36A1, TSC22D3, CRLF1

Column: elife-74338-fig6-data2.xlsx-NSC_Full_Enrichr_Output-Unnamed_106
Genes (7): HCN2, CYB561, ADAMTSL5, ADM2, CTDSPL, MAMDC4, GAS6

Column: elife-74338-fig6-data2.xlsx-NSC_Full_Enrichr_Output-Unnamed_107
Genes (6): SPAG1, PLEKHG4, TRIM54, CRLF1, FOXL1, SH3PXD2A

Column: elife-74338-fig6-data2.xlsx-NSC_Full_Enrichr_Output-Unnamed_108
Genes (6): RHOF, TMEM150A, HBEGF, PNPLA3, HCN2, TMEM44

Column: elife-74338-fig6-data2.xlsx-NSC_Full_Enrichr_Output-Unnamed_109
Genes (5): HYAL1, RGMA, DDR2, TSC22D3, CCDC3

Column: elife-74338-fig6-data2.xlsx-NSC_Full_Enrichr_Output-Unnamed_110
Genes (5): NEFL, MATN2, CYB561, RIPPLY1, RAB3IL1

Column: elife-74338-fig6-data2.xlsx-NSC_Full_Enrichr_Output-Unnamed_111
Genes (5): TRAF1, CNOT12, HCN2, DNASE1L1, DUSP23

Column: elife-74338-fig1-data3.xlsx-Hct116_Full_Enrichr_Output-Unnamed_8
Caption: and Enrichr analysis are provided as Figure 1—source data 1, Figure 1—source data 2, **Figure 1—source data 3**  Enrichr output for Hct116 differentially expressed genes.This Excel file includes the TRANSFAC & JASPAR, MSigDB, and GO term outputs enriched in differential (upregulated or downregulated) genes in Fbw7−/− and Fbw7R/+ Hct116 cells. GO, gene ontology
Genes (98): SYNM, ABCA1, HOXB9, KANK1, CRYBG1, HDAC4, RBPMS, SLC5A11, CD74, TINAGL1, SQLE, RYR2, SLC7A8, TGOLN2, BTG2, MYRF, CDKN1C, SERPINE1, ERRFI1, ZNF133, ST14, CA12, EPHA4, CNTNAP2, SPON1, DAP, IL4R, GALNT14, OPN3, DYNC1I2, TGFB1, GAL3ST1, ZNF573, ALDH1L1, ACER2, CARD10, CEACAM1, ZNF254, EFNB2, DRAXIN, FOXC1, DPP4, ALDH3A2, FLT3, CYB5B, DUSP5, GPC1, HLA-DRA, ALDH1A3, HES6, PADI3, CDA, SLC44A5, FHOD3, VCAN, VIPR1, SATB1, P2RX7, PARP10, HLA-DRB5, CSRNP1, EGR1, CHST6, DGKD, ACAA2, NOTCH1, WNT11, EGR3, COL17A1, RNASEL, MACF1, KRT80, ANGPT4, GDF15, KCNK6, PLEKHF2, TNFSF18, APOBEC3C, SEMA7A, MAP4K1, SERPINA1, RIMS2, MEF2C, ID2, SPARC, TIPARP, DOCK6, CDKN1A, CYP2J2, VMAC, DUSP2, PHTF2, TGIF1, DOC2A, SLC27A1, DDRGK1, GADD45B, COL18A1

Column: elife-74338-fig1-data3.xlsx-Hct116_Full_Enrichr_Output-Unnamed_9
Genes (116): CHN1, CD96, RGCC, NRP2, EXD3, LRP1, KLF7, RBPMS, GAL3ST1, PON3, DUSP2, ANKRD33B, FBLIM1, CD82, CALCRL, NSFL1C, FOXC1, NOTCH1, SPON1, KRT15, OPN3, COL18A1, KLF10, KRT80, BCL11B, PRX, YJEFN3, CSRNP3, HYAL1, IGFBP3, ACAA2, ATF7IP, SLC27A1, CXCL8, ZNF133, ENO2, MYC, PROS1, PDGFB, MLPH, MYRF, TNFSF9, COL17A1, FGFBP1, HOXB9, GAA, DTNA, MACF1, SPARC, TACSTD2, LAMA4, KCNK6, BLM, SYNM, EGR3, SEMA3C, CDKN1A, PRF1, DGKD, EIF4E3, CA2, KSR1, CDK6, IRS1, SERPINA1, LOXL4, NAB1, TRPV6, DYNC1I2, APOBEC3D, INSIG1, KIRREL2, F8, CEACAM1, PLK2, VDR, DUSP5, AQP11, FUZ, IGF2, DOC2A, LGALS3, FUCA1, ACSM3, HOXB4, ERRFI1, HLA-DRB5, ECM1, EHF, ATP8B1, MEF2C, APOBEC3F, CSRNP1, NR4A1, BTG2, CDA, EDN1, BHLHE41, PRICKLE1, OLFM1, MAST4, SLC2A3, CD74, THRB, ZNF573, HLA-DPB1, PADI2, LGALS9, SELL, JUP, CLIC3, HIP1, CAMK2D, PARP3, SERPINE1, IFI27L2

Column: elife-74338-fig1-data3.xlsx-Hct116_Full_Enrichr_Output-Unnamed_10
Genes (136): HOXA13, LRP1, CSRNP1, PADI1, PLLP, SEMA3C, PRF1, RASGRF1, EGR3, CPM, HLA-DRB5, GAL3ST1, TINAGL1, HLA-DPB1, HOXB4, SERPINE1, SAMD9, EIF4E3, PHTF2, HIP1, MAML2, KRT16, EPX, HOXB3, ATP8A1, RAPH1, IRS2, ITGA2, SLC27A1, IGFBP3, SLC5A1, SATB1, COL13A1, NTF4, FERMT1, SPRY1, EGR2, PTPRA, SYNM, PDE4B, HNF4G, CAMK2D, PDE4D, HMGCS1, FHL1, SQLE, RHOBTB3, NOTCH1, STARD13, VEPH1, CCDC78, DCUN1D3, CAV1, EGR1, CD163L1, L3MBTL3, WNT3A, SYCE1L, HLA-DRB1, ITGB2, STC1, ACSM3, COL18A1, IDUA, CHRD, HLA-DRA, OSR1, BDNF, CA2, DUSP1, EDN1, HSPB8, ANGPT4, TIPARP, TGFB1, DGKD, RTN4RL1, NR4A1, CYP4F3, HTR7, HK2, CXCR4, ZFP36, GPC1, BTG2, SPON1, CDKN1A, APOBEC3G, PODXL2, AHR, LOXL4, CAV2, PTGS2, PDGFB, GADD45B, ACADVL, RBPMS2, PROS1, CDH22, KRT13, SP110, SERPINA1, TSC22D1, ALDH1L1, BMI1, LAMC2, THRB, SPARC, MEX3B, HOMER2, IL4R, BLM, APOBEC3F, NAB2, NAB1, PDX1, SRPX2, TIMM9, PDGFC, ID2, SELL, ARRDC3, KLHDC7B, TACSTD2, SEMA3A, LPAR1, ANKRD33B, CDK6, TENM3, HYAL3, ACAA2, LAMA3, ANKRD2, CSRNP3, GALNT3, ADAMTS14

Column: elife-74338-fig1-data3.xlsx-Hct116_Full_Enrichr_Output-Unnamed_11
Genes (140): NR3C2, SUSD2, FAAH2, DUSP2, NAA20, LMTK1, NOTCH1, CD163L1, BHLHE41, FHL1, JAK2, COL12A1, HOXB4, TBX3, S100A14, CXCL8, TNFAIP2, ABAT, EREG, CAV1, WNT9A, FBLN1, SERPINA1, HLA-DPB1, IGFBP3, CLIC3, ITGA2, ENO2, FGFBP1, ENO3, PLA2G4A, CA2, CSRNP3, CLDN2, AQP3, INSIG1, SLC2A1, ABCD1, IL1R1, HOXA13, THRB, GPC1, SPARC, SEMA7A, PDGFB, LOXL4, DCT, CHPF, GLI1, NR3C1, GADD45B, TACSTD2, FLOT1, DTNA, ATP8A1, HYAL3, CSNK2A1, DUSP19, KRT80, PDGFC, MSMO1, COL13A1, SEMA3B, PLPPR4, HTR1B, KRT16, NEDD4, AKAP7, HLA-DRA, APOBEC3G, GCNT2, CAV2, KCNC4, PRF1, ZNF608, APOBEC3H, DCUN1D3, SLC27A1, IL18, RERG, GAL, GATA2, KIF16B, KRT13, LRP1, THBS1, AHNAK2, PLCL2, AREG, MEF2C, PDE2A, SECTM1, CYP1A1, SPRY4, PCYT2, RPS27L, TWIST1, KLK5, SEMA3A, SP110, KRT7, CD82, DGKD, BTG2, PLK2, GFPT2, ACAA2, EIF4E3, CDH1, KRT15, ANKRD33B, RGS16, SERPINE1, DENND5B, WNT3A, SLC1A3, NTN1, USP33, HLA-DOA, KCNQ1, TGFB2, ACSL1, CD22, ANGPT2, CYBB, APOBEC3F, PIGZ, ANTXR2, TNNC1, SC5D, LAMC2, HKDC1, EDN1, CLGN, SYT13, SOX8, VCAN, FN1, FEZ1, HOXB3

Column: elife-74338-fig1-data3.xlsx-Hct116_Full_Enrichr_Output-Unnamed_12
Genes (135): LRP1, CSPG5, GATA3, ENO3, SLC1A4, STC1, RGS16, NAB1, CXCL8, TMEM74, SEMA3G, SLC2A1, GLI1, DCUN1D3, GPC1, NKX6-1, APOBEC3G, NAT1, ABHD17C, EGR3, SAT1, CAV1, PRF1, COL7A1, SLC5A3, SPRY4, MSMO1, CHPF, HLA-DRB1, SCN3B, EMP1, HLA-DRA, CYP1B1, ID2, SPARC, IL18, ACOT11, PLA2G4A, LAMA4, FLT3, DYSF, ITGA2, SECTM1, HSPB8, MPZ, TWIST1, SERPINE1, KRT7, NR3C1, IRS1, PDGFB, DPEP1, GATA2, TNFAIP2, PMEPA1, FUCA1, MT1X, FHL1, IGF2, HOXB7, TSC22D1, ITGB2, PIK3R1, COL13A1, WNT7A, FEZ1, LAMA3, IFI35, HOXB3, CAMK1D, MAP1B, DUSP1, ETS1, KCNC4, LYL1, F3, CD82, FOSB, ZNF608, SHROOM2, RIMS2, SEMA3B, IGFBP3, CXCR4, RRAD, SLC25A48, PRSS23, FN1, BMI1, TANK, HEG1, FOS, RPS27L, PTPRM, CMPK2, NR3C2, FRRS1, CPOX, BMP6, BHLHE41, LOXL4, LMTK1, KRT13, ATP8A1, TINAGL1, GAA, EPX, DDX60L, SERPINF2, EID2B, SLC2A3, SEMA3E, APOBEC3H, COL12A1, SPOCK1, MYC, FUZ, SUSD3, PDE3B, HYAL1, HMGCS1, TGFB1, SULF2, ANK3, MAML2, AHR, THRB, EGR2, SATB1, WNT3A, GADD45B, ARK2C, DHCR24, GAL3ST1, ABAT

Column: elife-74338-fig1-data3.xlsx-Hct116_Full_Enrichr_Output-Unnamed_13
Genes (132): SHROOM2, RGCC, MYB, TEX19, ITGA2, GAB2, TWIST1, APOBEC3B, OSMR, CDHR3, ETS1, PTGS2, NAV2, PRSS23, LOXL4, SEMA3G, GRPR, SERPINF2, DHCR24, PRSS22, HSPG2, PLK2, NEDD4L, FUZ, ENO2, NAB1, BEST3, ALOX12, RGS2, AHR, PTPRM, IL12A, DDB2, CXCR4, BHLHE41, LIN7A, DNAJC12, KRT7, FN1, SMAD6, MAML2, SATB1, INSIG1, IRS1, ADRB2, CEP164, SEMA3B, PRF1, IGFBP3, ZFP36L1, FBLIM1, FBLN1, IFI35, NR3C1, PDLIM5, IGF2R, BBC3, VIM, GATA3, MYOM2, ANXA10, ARID4A, GP1BA, PTPRK, DCUN1D3, KCNC4, SGK1, HLA-DPB1, MDGA1, ANGPT2, FOS, RAPGEF3, HMGN5, YBX2, BLM, SERPINA1, HLA-DPA1, SAT1, OVOL2, DMBX1, TGM2, RPS27L, ZFP30, CD82, NRBP2, SC5D, AREG, DLG4, PIGZ, ULK4, LAMA3, CYP4F12, SERPINE1, LAMC2, APOBEC3H, FHL1, FBXO4, RIMS2, CCN2, CLGN, MYL2, BMI1, DUSP1, FLT3, ENO3, DPEP1, ACSL5, PLXNB3, RAPH1, SEMA3A, BCL2, KLHL13, ITGB2, SLC9A1, IRS2, LMTK1, NAB2, KRT15, LAMA4, LPAR1, HMGCR, GAS6, HES2, SPP1, SLC7A2, KLHDC7B, TIPARP, DDX60L, HOXA13, GATA2, IDUA, GPC1

Column: elife-74338-fig1-data3.xlsx-Hct116_Full_Enrichr_Output-Unnamed_14
Genes (124): WNT9A, YBX2, LAMA3, GATA3, BEST3, DKK1, SLC1A4, LOXL4, ZNF724, DNAJC12, ITGA2, HOXB6, IFIH1, SLC4A3, F3, MYC, CDH1, IFI35, MSMO1, DCUN1D3, SPP1, NAA20, PLXNB1, HOXA1, IGF2R, SDR16C5, PLD1, FOS, TNFAIP2, VIM, MBP, HPCAL4, DDX60, SEMA3A, MDGA1, NAB2, COL13A1, JUP, ZNF608, NAB1, BHLHE41, AQP3, FOSB, HLA-DRA, PDGFB, THBS1, ZFP36L1, KLK8, NR3C1, SEMA3E, CD70, SAMD4A, DHCR24, EMP1, KRT13, AREG, DDRGK1, PCSK5, PTGS2, DYSF, TGOLN2, KLHL13, KRT32, SLC2A3, KLK10, ARHGAP40, KCNC4, PAPSS2, NRG1, IL1RAP, JUNB, HSD17B7, LETM2, HMGCR, ANGPTL4, FAT2, SECTM1, RIMS2, EREG, COL12A1, RASGRF1, HSPB8, TINAGL1, BST2, FGF9, MALT1, OPLAH, SLC7A2, APOBEC3B, HNF4A, TMEM74, DHRS2, GLI1, CAPN5, FHL1, PTPRK, AK4, TFPI, PLK2, FLNC, HLA-DRB1, ZFYVE28, CELSR3, SOBP, DRD1, DOC2B, CLDN2, KLK5, ABHD10, PIGZ, TWIST1, PPARG, PRSS22, RGS5, VWA5A, LOXL2, HK2, CD82, IFIT3, LRIG1, KRT20, ZNF607, MELTF, APLP1

Column: elife-74338-fig1-data3.xlsx-Hct116_Full_Enrichr_Output-Unnamed_15
Genes (120): HS6ST3, CLDN2, FHL1, HSD17B7, INPP5D, FAS, DPP4, SVEP1, SEMA3E, GP1BA, TGM2, RAPH1, IRS2, PITX2, CEACAM1, NES, TFPI, ADAM19, FGF9, HSPB8, ANXA10, PTPRK, KLK5, ACSBG1, VIM, EREG, PCSK5, HLA-DRB1, HOXB5, DYSF, GATA2, BST2, FADS2, ENO3, TLR1, FAM110A, HMCN1, F3, PDGFB, PRF1, EPX, WNT9A, CXCR4, PTGS2, CLDN3, HYAL1, L1CAM, LFNG, PPARG, MYB, EFNA5, APLP1, BMI1, LMTK1, SCML1, ARID4A, IFI35, PDE4B, NR3C1, YBX2, PRSS23, ETS1, SLC7A2, ELFN2, ZFP30, LPAR1, TANK, SNCA, SLC9A1, DHRS2, BHLHE41, ZFP36, HSPG2, ZNF566, RINL, WNT7A, GDF15, IL18R1, KRT20, SEMA3G, MALT1, ITGB2, ACTA2, ICAM1, TNXB, SECTM1, SESN1, HLA-DPA1, PIGZ, LAMC2, HK2, FERMT1, HMGCR, SDR16C5, LGALS3, SMAD7, LTBP1, LAMA3, ADAMTS2, MDM2, LOXL4, FOS, USP18, CASP10, ZFP36L1, GRHL2, ACAT2, ZNF83, RIMS2, MYC, ENO2, CAPN5, BBC3, CYP4F12, SLC16A6, KLHDC7A, SLC2A6, SPTB, GLI4, FN1

Column: elife-74338-fig1-data3.xlsx-Hct116_Full_Enrichr_Output-Unnamed_16
Genes (119): ZMAT3, FOS, COL13A1, FBLN1, APOBEC3B, MYC, F3, JUNB, SLC16A6, DUSP6, EDA2R, ANGPTL4, STC1, FHL1, CYTH4, THBS1, HYAL1, HERC6, PSD2, ANTXR2, ULK2, IRS2, ATXN1, SULF2, ABHD10, BMI1, SLC25A45, OVOL2, ICAM1, FN1, KLHL13, STXBP6, DACT1, CYP4F12, L1CAM, NEURL1B, SCN2A, YBX2, KRT32, KLK11, SLC1A4, TNFAIP2, PDGFB, PABIR3, WNT7A, MYB, IFIT2, FOXQ1, CYBB, PHLDB2, HDAC9, RIMS2, BHLHE41, HS3ST1, GRPR, MYBPH, RND3, HOXB9, ITGA1, NT5E, UCHL5, ZNF607, HLA-DPB1, SMAD7, PLD1, SLC7A2, ACAA1, MB, CAPN6, PCOLCE, BCL2, ZFP36L1, PTPRG, LOXL4, CYP1B1, TNFSF9, NR3C1, EPS8, HLA-DRB1, COL12A1, MGLL, BEST3, AXIN2, HMGN5, ADRB2, HOXA13, AQP3, HS6ST3, PDE4B, THSD4, HK2, BBC3, ENO3, GPC1, KLF2, LFNG, ACAT2, FDFT1, WNT11, PRSS23, P2RX7, IFIT3, KALRN, HLA-DPA1, KLHDC7B, VCAN, ETS1, RASSF4, PHLDA2, ZNF608, GATA3, EFNB2, LYL1, CLDN3, DHRS2, DDRGK1, RGS16, NTN1, NRIP1

Column: elife-74338-fig1-data3.xlsx-Hct116_Full_Enrichr_Output-Unnamed_17
Genes (106): PDLIM5, LAMA4, SDR16C5, NEDD9, HK2, BBC3, DPP4, ZFP36L1, LOXL2, AQP3, HRH1, GATA2, MYB, KLF10, GLI2, ACOX2, DUSP6, HSD17B7, CLGN, CLDN3, PDGFB, ICAM1, F3, SH3BP4, NFKBIA, SVEP1, CTSH, KLK10, TNFSF9, PTPRK, WNT11, NR3C1, FBLN1, ZFYVE28, PIP5KL1, ABCD1, SLC1A4, TRIM9, SERPINF2, HYAL1, MAPK8IP2, AREG, SESN1, CDCP1, RGS2, SERPING1, GPC1, ENO3, RASSF6, IGSF9, RASSF1, F8, FGF9, KRT16, FAM110A, PLPP3, GP1BA, CDH1, CA2, NUSAP1, ADORA1, NRG1, TGFBR3, UPK3B, SCML1, PTPRM, PTPRG, HOXA1, EDA2R, ZNF608, DLC1, ZNF84, FN1, SLC1A3, RIMS2, EEIG1, BMP6, PHEX, CAPN5, TNFRSF13C, APBB1, CAMK2N1, NES, PDGFC, PRSS23, HLA-DRA, IRS2, PRSS22, COL9A3, THBS1, WNT16, SLC5A1, FAS, HMGN5, LIN7B, BMP4, CASP10, MAMSTR, TP53INP1, NRBP2, HNF4A, FDFT1, GNG11, SERPINA5, RAB24, TGM2

Column: elife-74338-fig1-data3.xlsx-Hct116_Full_Enrichr_Output-Unnamed_18
Genes (113): CTSH, ZNF724, HS3ST1, ADORA1, RIMS2, EEA1, RASIP1, NKX2-8, IL12A, NECTIN4, CYP1B1, PRDM16, MYC, LAMA3, TEX14, TRIB3, MDM2, HSPG2, KRT16, AQP3, GPD1, DCT, MYB, SLC25A45, KLF2, ARK2C, PRX, GBX2, FADS2, AHR, SAMD14, KCNH8, F3, FOXQ1, FAS, LIPH, VCAN, ALDH3A2, ENO3, IER5, BBC3, SESN1, CLMN, JUNB, RBPMS2, KLF7, EREG, FKBP1A, ENO2, GATA3, FLOT1, TGIF1, LGALS3, LOXL2, HOXA3, IFIH1, PMEPA1, FDXR, GATA2, ZNF83, DPYSL3, SOBP, SMAD7, PABIR3, AKT3, PIP5KL1, ETS1, BCL2, EFNB2, PLAC8, SYDE1, KLK8, FGF9, SAMD12, EPX, ST3GAL5, SYDE2, SDR16C5, SEMA3B, PEAR1, ANO1, DDRGK1, MELTF, KLK7, PTPRK, NRIP1, KLK6, CCN2, MB, FSTL3, ACAT2, PRSS22, WNT11, ATP6V0A4, BMI1, SCML1, SELL, SNN, CLDN9, ZFP36, SERPINA5, KIRREL2, ARHGAP40, HNF4A, MYH3, NR5A2, CDK6, HLA-DRB1, LOXL4, PAPSS2, THSD4, PITX2, L1CAM

Column: elife-74338-fig1-data3.xlsx-Hct116_Full_Enrichr_Output-Unnamed_19
Genes (105): HS6ST3, PDGFB, TGOLN2, PARP10, HMGN5, KLK7, ACAA1, TIMP3, BTC, IER2, RGS2, HSPG2, CTSH, SGK1, JUNB, OVOL2, PMEPA1, SYNE1, CAPN5, LRIG1, SH3BP4, IFIT3, SAMD14, PDGFC, HTR7, KLF7, ZNF608, DDRGK1, SLC16A6, NR4A1, CD33, PREX1, NUPR1, HLA-DPB1, HOXA3, HHAT, TMEM92, ZNF440, CCN2, FGF9, PIP5KL1, ARSJ, S100A2, CASP10, LIN7B, IER5, BEST3, TANK, TP53INP1, MEF2C, RBPMS2, CEACAM1, ENO3, ANXA9, PABIR3, MAMSTR, SLC16A7, ATXN1, SERPINF2, MYC, ADAMTS14, AKAP12, MB, HYAL3, CMPK2, ZNF566, EPS8L2, CELSR3, FBXO4, BBC3, ADAMTS2, NRIP1, HLA-DRB1, SAMD12, KRT19, CALB2, PRX, BST2, TSPAN14, LIPG, GLI4, EEIG1, PRDM16, GLI2, FDFT1, RTTN, PHLDA1, GPC1, RINL, MALT1, LFNG, NR3C1, RIMS2, HOXA1, SH2D6, RASSF1, NINJ1, SCARF1, THBS1, RASSF6, DLC1, TUBA4A, CA2, THSD4, HOXB9

Column: elife-74338-fig1-data3.xlsx-Hct116_Full_Enrichr_Output-Unnamed_20
Genes (100): DRD1, KRT19, PPARG, PITPNC1, DLG4, TGM2, NRIP1, UPP1, EDN1, IGFBP3, LMO2, PDE4B, HOXA1, PALLD, KLF10, LRIG1, NINL, CYP1B1, PMEPA1, SLC16A6, HLA-DRA, LFNG, ERMP1, CLDN3, NANOS1, MGLL, FOXRED2, FSTL3, PIP5KL1, ADORA1, DDIT4, PRSS3, APBB1, DLC1, PDGFC, HHAT, HOXA3, SESN1, HLA-DRB1, CCN2, THSD4, EPS8, TP53INP1, KLF7, TGFBR3, PHLDA2, PSD2, FGF9, PCOLCE, ATXN1, SH3BP5, ZFP36, OLFM1, ZNF84, IER5, MYL2, CTSH, SDR16C5, CAPN5, IL18, GLI4, EGR1, HYAL1, ZNF845, ZNF525, TMT1B, WNT11, ARHGDIB, PABIR3, BBC3, EEIG1, FN1, SC5D, RIMS2, LOXL2, NFKBIA, FKBP1A, MYB, AQP3, RRAGD, FBLN1, SVEP1, PRAME, ID2, AKAP12, MICALL1, SCML1, ATP6V0A4, ITGBL1, PCSK5, GPC1, MEF2C, THBS1, FDXR, ZNF85, SERPING1, LIPE, SAMD13, TEAD2, FUBP3

Column: elife-74338-fig1-data3.xlsx-Hct116_Full_Enrichr_Output-Unnamed_21
Genes (98): MB, LFNG, PDGFC, EEIG1, SPP1, CDK6, JUNB, S100A2, ZNF83, CHN1, MYB, TIMP3, FDXR, KLF10, ID2, FGF9, ZHX1, GAL, ITGB8, CFL2, DPYSL3, ZNF620, ABCD1, VIM, ADAMTS16, TNFSF9, CYP1B1, LTBP2, ARSG, RAPGEF3, DDRGK1, ANXA9, CNGA1, ZNF365, HNF4A, SH3BP4, GBX2, ZNF724, TNFSF18, CYTH4, LOXL2, NR3C2, HNF1B, CDH22, SESN1, MYC, SH2D6, SERPINF2, JAK2, TRIB2, KSR1, TGIF1, F8, SCARF1, CAPN5, ST3GAL5, CEL, PABIR1, CSRP2, TP53INP1, CAMK2N1, AKT3, ZNF566, ACAA1, EPG5, DDIT4, RINL, GLI4, TSPAN5, PRSS3, SLC16A9, UCN2, ZC2HC1C, ZNF608, SYTL5, SMPD3, KPNA5, GCNT2, IER5, SLC16A6, TMEM158, L1CAM, SAMD11, PHLDA1, CTSH, MEF2C, PLXNB3, NRBP2, THSD4, IL18R1, INPP5D, GPR135, HLA-DPA1, ALDH3B1, RIMS2, BDKRB2, COL9A3, APOBEC3C

Column: elife-74338-fig1-data3.xlsx-Hct116_Full_Enrichr_Output-Unnamed_22
Genes (93): HMGN5, FOXP2, PIP5KL1, SAMD11, INPP5D, SUSD3, TP53INP1, TCAP, LGALS9, NKX2-8, ADORA1, DACT1, B3GNT3, ZNF85, CASP10, NEK3, SAMD12, LRIG1, RSPO4, PREX1, NRBP2, SH2D6, PPARG, SLC39A1, PRKCQ, MAML3, SNN, HNF4A, CCDC92, HLA-DOA, UNC13D, GCNT2, TASP1, VCAN, LYNX1, CA8, PLXNB1, SCARF1, ID2, ZNF845, FLOT1, ADAMTS16, SYBU, HYAL3, FGFBP1, MXD1, BDKRB2, JUNB, EGR1, HLA-DRB1, FOS, NOTUM, HOXA1, DLC1, SOX8, IGFBP3, ZNF385A, TGFB1, CYP1B1, FSD1, RGS5, SH2B3, CLMN, PLXNB3, GLI4, SAMD14, NRIP1, EDN1, PDGFC, RRAGD, HERC6, ZNF567, RIMS2, SH3BP4, RBPMS2, PHLDA3, PCOLCE, PMEPA1, ADAMTS14, MAMSTR, EGR2, JAK2, ACOX2, FOSB, SLC16A6, SRCIN1, MYB, ZNF600, FBXO8, HSPG2, CRLF1, THBS1, TSPAN1
